Source: Rummagene, which extracts columns of genes from supplementary tables. Genes are given as human symbols even where the study used another organism, and not in the table's order.

Genes (7): ELAVL1 FUS HNRNPA1 KHSRP NONO YTHDC1 ZRANB2
Column: 13046_2024_3204_MOESM3_ESM.docx-0-Gene_ontology

Paper: PMC11462797
